Paper: PMC9843476
Source: Rummagene, which extracts columns of genes from supplementary tables. Genes are given as human symbols even where the study used another organism, and not in the table's order.

Column: dddt-17-39.nxml--Gene_Symbol
Caption: obtained, which were potential targets for the treatment of acne by Compound Huangbai Liquid (**Table 3**)  Potential Targets of Acne TreatmentTHBDNOS1IL10SREBF1EDN1IL1BCRHPPARGSUGCTLEP
Genes (12): AR, CALCA, CYP19A1, EZR, IL1RN, NOD2, PPARD, PTGS2, SOX9, TLR4, TNF, UROD

Column: dddt-17-39.nxml--Gene_Symbol_1
Caption: obtained, which were potential targets for the treatment of acne by Compound Huangbai Liquid (**Table 3**)  Potential Targets of Acne TreatmentTHBDNOS1IL10SREBF1EDN1IL1BCRHPPARGSUGCTLEP
Genes (12): ACE, BDNF, CCL5, CXCL8, CYP17A1, FGFR2, GPT, HDAC9, IGF1, IL6, NOS2, VDR

Column: dddt-17-39.nxml--Gene_Symbol_2
Caption: obtained, which were potential targets for the treatment of acne by Compound Huangbai Liquid (**Table 3**)  Potential Targets of Acne TreatmentTHBDNOS1IL10SREBF1EDN1IL1BCRHPPARGSUGCTLEP
Genes (10): CRH, EDN1, IL10, IL1B, LEP, NOS1, PPARG, SREBF1, SUGCT, THBD
